Paper: PMC12045977
Source: Rummagene, which extracts columns of genes from supplementary tables. Genes are given as human symbols even where the study used another organism, and not in the table's order.

Column: 41598_2025_255_MOESM1_ESM.docx-1-Parameter_pg_mL
Genes (28): CCL2, CCL27, CCL5, CCL7, CXCL10, CXCL9, HGF, IFNG, IL10, IL13, IL15, IL17A, IL18, IL1RN, IL2, IL3, IL4, IL5, IL6, IL7, IL9, KITLG, LIF, LTA, MIF, TNF, TNFSF10, VEGFA
